Paper: PMC11991748
Gene lists read by software from the paper's tables and supplementary files (Rummagene). Names were converted to human gene symbols, whatever the organism studied; row order is not kept.

Column: nef-2025-0149-0004-542498.nxml-Table_1-TJ_proteins
Genes (10): CLDN1, CLDN14, CLDN16, CLDN17, CLDN19, CLDN2, CLDN4, CLDN5, CLDN7, CLDN8
